Source: Rummagene, which extracts columns of genes from supplementary tables. Genes are given as human symbols even where the study used another organism, and not in the table's order.

Genes (6): ATP5PF, F2, F3, F5, F7, F8
Column: pharmaceuticals-17-00019.nxml-Table_1-Formulation; pharmaceuticals-17-00019.nxml-Table_2-Formulation; pharmaceuticals-17-00019.nxml-Table_3-Formulation_Code

Paper: PMC10819404
